Paper: PMC6219601
Source: Rummagene, which extracts columns of genes from supplementary tables. Genes are given as human symbols even where the study used another organism, and not in the table's order.

Column: 41598_2018_34760_MOESM1_ESM.docx-0-Groups
Caption: Supplementary tables
Genes (5): BAG6 C6orf47 CLIC1 GPANK1 PRB3
